Paper: PMC8906938
Source: Rummagene, which extracts columns of genes from supplementary tables. Genes are given as human symbols even where the study used another organism, and not in the table's order.

Column: OMCL2022-2479626.nxml--Gene
Caption: (NLRP-3), including as well Caspase-1 and IL-18 used in this study, are listed in **Table 1**  Primer list used for the real-time PCRArg1β-ActinCCL11Caspase 1CD206IL1betaIL4IL6IL18IL12iNOSLIFNLRP3TGF-betaTNF-alpha
Genes (9): IL1B, IL6, MRC1, TNF, IL4, LIF, NLRP3, CCL11, IL18
